Paper: PMC10834420
Source: Rummagene, which extracts columns of genes from supplementary tables. Genes are given as human symbols even where the study used another organism, and not in the table's order.

Column: 12276_2023_1140_MOESM1_ESM.pdf-0-refGene
Genes (26): ALK, ATP6V0A4, BRAF, CHD4, EPS15L1, ERBB2, GABRG2, GFAP, HRAS, HSP90AA1, INSR, KIDINS220, NCKAP1L, NCOR1, NFKB1, PIK3CA, PIK3R1, PTPRZ1, RASA1, ROCK1, RRAS2, SH2B3, STK4, TNS3, VAV3, WWP1

Column: 12276_2023_1140_MOESM2_ESM.xls-ST12-Unnamed_5
Genes (211): ABCA6, ABHD5, ABTB3, ADAMTS14, ADAMTSL2, ADCK5, ADCY7, AHR, ALLC, ALMS1, ANK2, ANKRD18A, ANO5, ARHGEF40, ARID4A, BAZ1A, BCAR1, BDP1, BOC, BSDC1, BSN, BTAF1, BTBD7, BUB1B, C21orf58, CACNA1G, CAPRIN1, CASKIN2, CASP10, CC2D2A, CC2D2B, CCDC102B, CCDC122, CCHCR1, CCSER2, CD34, CDC40, CDK11A, CDK5RAP2, CEP20, CEP250, CES1, CHPF, CIDEC, CLEC18B, CLEC2L, CNTLN, COL1A2, CROCC, CRYZL1, CYP4A11, DAB2IP, DENND4C, DHRS13, DNAH10, DNAJC1, DOCK3, DPYSL5, EAF1, EPS8L2, ESRP1, EYS, FAH, FAT4, FBXO47, FOSL1, FSCN2, FZD9, GARNL3, GH1, GH2, GIMAP6, GLIS3, GPRC5D, GRIN3B, GUCA1A, HMCN2, HOXB3, HRH2, HRH3, IFRD1, IGSF9, IKBKB, IL33R, INTS1, IQSEC1, IQUB, JAK2, JAK3, KDM3A, KDM4C, KIF1B, KLC2, KLHL35, KLK11, LAMA1, LDB3, LILRA6, LRRC40, LRRC75B, LRRC8A, LRRIQ1, MAP2, MAP3K14, MICALL1, MMUT, MRPL13, MSGN1, MT1X, MTUS2, MUC3A, MUC4, MUC5B, MX2, NBAS, NBPF15, NDUFV2, NECAB1, NKX6-1, NOS2, NR1I3, NR3C2, NUDT2, OR1A2, OR4M1, OR4Q3, P2RX2, PACC1, PACSIN2, PCDH15, PCDHB8, PDE2A, PDILT, PGCKA1, PGK2, PHC1, PI4KB, PIGV, PIP4P1, PKD1L3, PLA2G4A, PLCE1, PLEKHH2, PLPPR3, POTEH, PPM1F, PRPF40A, PRX, PTPDC1, PTPRQ, PUM1, QSER1, RAB11FIP5, RALBP1, RASA1, RBFOX2, RDH5, RFPL1, RGMA, RHBDF2, RHEBL1, RNF144A, RNF40, ROGDI, RORA, SALL2, SCAF4, SCN10A, SEMA3C, SEMA6B, SETX, SH2D6, SH3GL1, SIPA1, SLC3A1, SLC4A8, SLF1, SNRNP27, SOX7, SPSB2, SRBD1, SRRM3, STARD3NL, SVEP1, SYNE2, TAAR5, TASOR, TEPSIN, TIAM1, TMEM59, TMEM82, TNIP1, TRIM33, TRIM42, TRPM7, TRPM8, TTC34, TTN, TYW1B, USP6, VPS41, WDR17, WIPI2, YIF1A, ZC3H12A, ZMYM2, ZNF451, ZNF541, ZNF619, ZNF66, ZNHIT2

Column: 12276_2023_1140_MOESM6_ESM.xls-ST8-Unnamed_12
Genes (414): ABL2, ABRAXAS1, ACVR1, AGO1, AGO2, AJUBA, AKT1, AKT2, ALB, ALOX12B, AMER1, ANKRD11, APC, AR, ARHGEF28, ARID1B, ARID2, ARID3B, ARID3C, ARID4A, ARID4B, ARID5B, ASXL1, ASXL2, ATM, ATP6AP1, ATR, ATRX, ATXN2, ATXN7, AURKA, AXL, BACH2, BARD1, BBC3, BCL11B, BCL2, BCL2L1, BCOR, BIRC3, BLM, BRCA2, BRIP1, BTG1, BTK, CARD11, CASP8, CBFB, CCND2, CCND3, CCNE1, CCNQ, CD276, CD79B, CDC42, CDC73, CDK12, CDK4, CDK6, CDK8, CDKN1A, CDKN1B, CDKN2A, CDKN2C, CENPA, CHEK1, CHEK2, CIC, CMTR2, COP1, CRBN, CREB1, CSF3R, CTNNB1, CTR9, CUL3, CUX1, CXCR4, CYLD, CYP19A1, DAXX, DCUN1D1, DDX3X, DDX4, DDX41, DEK, DICER1, DIS3, DKK1, DKK2, DKK3, DKK4, DNMT1, DNMT3A, DNMT3B, DROSHA, DUSP22, DUSP4, E2F3, ECT2L, EED, EGR1, EIF1AX, EIF4A2, EIF4E, EP300, EP400, EPAS1, EPOR, ERCC2, ERCC3, ERCC5, ERG, ERRFI1, ESR1, ETAA1, ETNK1, ETV1, ETV4, ETV6, EZHIP, FANCC, FANCD2, FANCL, FAS, FBXO11, FBXW7, FEV, FGFR1, FGFR2, FGFR3, FGFR4, FH, FLCN, FLI1, FLT1, FLT3, FLT4, FOXF1, FOXL2, FOXO1, FOXP1, FURIN, FYN, GAB1, GAB2, GATA2, GATA3, GNA12, GNAQ, GNAS, GNB1, GREM1, GRIN2A, GSK3B, GTF2I, H2AC6, H3-3A, H3-5, H3C1, H3C13, HGF, HIF1A, HLA-A, HNF1A, HRAS, ICOSLG, ID3, IFNGR1, IGF1, IGF1R, IGF2, IKBKE, IL10, IL3, IL7R, INHA, INHBA, INPP4A, INPP4B, INPPL1, INSR, IRF1, IRF4, IRF8, IRS2, JAK1, JAK2, JUN, KBTBD4, KDM5A, KIT, KLF3, KLF5, KMT2A, KMT2B, KMT2C, KMT5A, LARP4B, LATS2, LCK, LMO1, LMO2, LRP5, LRP6, LYN, MAD2L2, MAF, MAP2K1, MAP2K4, MAPK1, MAPK3, MAPKAP1, MAX, MDM2, MECOM, MEF2B, MEN1, MET, MGA, MIDEAS, MITF, MLH1, MLLT10, MOB3B, MPEG1, MSH3, MSI1, MSI2, MTAP, MUTYH, MYC, MYCL, MYD88, MYOD1, NADK, NBN, NCOA3, NCSTN, NEGR1, NF1, NF2, NFE2, NFKBIA, NKX2-1, NOTCH2, NPM1, NR4A3, NRAS, NRG1, NSD1, NSD2, NSD3, NT5C2, NTRK1, NTRK3, NUF2, NUP93, P2RY8, PAK1, PAK5, PALB2, PAX5, PAX8, PBRM1, PDCD1LG2, PDGFRB, PDS5B, PGBD5, PGR, PHF6, PIGA, PIK3C3, PIK3CG, PIK3R1, PIK3R3, PIM1, PLCG2, PMAIP1, PMS1, PMS2, POLD1, POT1, PPM1D, PPP2R1A, PPP2R2A, PPP4R2, PPP6C, PRDM1, PRDM14, PREX2, PRKACA, PRKAR1A, PRKCI, PRKD1, PRSS1, PTCH1, PTEN, PTP4A1, PTPN1, PTPN2, PTPRD, PTPRT, RAC1, RAC2, RAD51B, RAD51D, RAD52, RAF1, RASA1, RB1, RBM15, RECQL, REL, REST, RET, RHOA, RICTOR, RIT1, ROBO1, ROS1, RPTOR, RRAGC, RRAS2, RTEL1, RUNX1, RUNX1T1, RXRA, RYBP, SAMHD1, SCG5, SDHAF2, SDHB, SDHD, SERPINB3, SESN1, SESN2, SESN3, SETBP1, SETD1A, SETD2, SETD4, SETD5, SETD6, SETD7, SETDB1, SETDB2, SF3B1, SFRP2, SH2D1A, SHOC2, SLFN11, SLX4, SMAD2, SMARCA2, SMARCB1, SMARCD1, SMG1, SMYD3, SOCS1, SOX17, SOX2, SOX9, SP140, SPEN, SPOP, SPRED1, SPRTN, SRC, SRSF2, SS18, STAG2, STAT1, STK11, SUFU, SUZ12, SYK, TAL1, TBL1XR1, TBX3, TCF7L2, TCL1A, TEK, TERT, TET1, TET2, TGFBR2, TLE1, TLX3, TMEM127, TMPRSS2, TOP1, TP53, TP53BP1, TP63, TRAF2, TRAF3, TRAF5, TSC1, TSHR, U2AF2, UBR5, USP8, VAV2, VEGFA, VTCN1, WIF1, WT1, WWTR1, XPO1, ZBTB20, ZFHX3, ZFP36L1, ZNRF3

Column: 12276_2023_1140_MOESM6_ESM.xls-ST8-Unnamed_14
Genes (254): AGO2, AJUBA, AKT1, AKT2, ALB, ALOX12B, AR, ARHGEF28, ARID1B, ARID2, ARID3B, ARID3C, ARID5B, ATM, ATR, ATRX, ATXN2, ATXN7, AURKA, AXIN1, BARD1, BBC3, BCL2L1, BCL2L11, BIRC3, BRCA2, BTG1, BTK, CASP8, CBFB, CCND2, CCND3, CCNE1, CD276, CD79B, CDK12, CDK6, CDK8, CDKN1A, CDKN1B, CDKN2A, CHEK1, CHEK2, CMTR2, CRBN, CTNNB1, CUL3, CUX1, CYLD, CYP19A1, DDX4, DEK, DICER1, DIS3, DKK2, DKK4, DNMT1, DNMT3A, DNMT3B, DROSHA, EGR1, EIF1AX, EIF4E, EP300, EP400, EPOR, ERCC2, ERCC3, ERG, ESR1, ETAA1, ETNK1, ETV1, ETV4, ETV6, EZHIP, FANCA, FANCC, FAS, FGFR2, FGFR3, FGFR4, FLCN, FLI1, FLT1, FLT4, FOXF1, FOXO1, FOXP1, FURIN, GAB1, GATA2, GATA3, GNA12, GNAS, GRIN2A, GSK3B, GTF2I, H3-5, H3C1, HGF, HIF1A, HRAS, IGF1, IGF1R, INHBA, INPPL1, INSR, IRF1, IRF8, IRS2, KBTBD4, KDM6A, KIT, KLF3, KLF5, KMT2B, KMT2C, KMT2D, KMT5A, LATS2, LRP5, LYN, MAP2K1, MAP2K4, MAPK1, MAPK3, MAPKAP1, MAX, MECOM, MEF2B, MEN1, MET, MIDEAS, MLH1, MLLT10, MOB3B, MPEG1, MSH3, MSI1, MSI2, MTAP, MYC, NBN, NCOA3, NF1, NF2, NFE2, NFKBIA, NKX2-1, NPM1, NR4A3, NRG1, NSD3, NUP93, P2RY8, PAK5, PALB2, PDCD1LG2, PDGFRB, PDS5B, PGR, PHF6, PIGA, PIK3C3, PIK3CG, PMAIP1, PMS2, POLD1, POT1, PPP2R1A, PPP2R2A, PPP6C, PRDM1, PRDM14, PREX2, PRKACA, PRKAR1A, PRKCI, PRKD1, PRSS1, PTEN, PTP4A1, PTPN1, PTPN2, PTPRD, PTPRT, RAC1, RAC2, RAD51D, RASA1, RB1, RBM10, ROS1, RPTOR, RTEL1, RUNX1, RUNX1T1, SAMHD1, SCG5, SDHD, SERPINB3, SESN1, SESN3, SETBP1, SETD1A, SETD3, SETD6, SETD7, SETDB2, SH2D1A, SHOC2, SLFN11, SLX4, SMAD2, SMARCA2, SMARCB1, SMARCD1, SMG1, SOCS1, SOX17, SOX2, SOX9, SPOP, SPRED1, SRSF2, SS18, STK11, SYK, TBX3, TCF7L2, TCL1A, TEK, TET1, TMPRSS2, TOP1, TP53BP1, TRAF2, TRAF3, TSC1, TSHR, U2AF2, UBR5, USP8, VEGFA, WIF1, WT1, WWTR1, XIAP, YY1, ZBTB20, ZFHX3, ZFP36L1, ZNF750

Column: 12276_2023_1140_MOESM7_ESM.xls-ST7-Unnamed_5
Genes (526): ABCA5, ABCB7, ABCC1, ABCC8, ABI3BP, ABLIM3, ACKR3, ACLY, ADAMTS6, ADCY6, ADGRG7, ADGRL3, ADRA1A, ADRB1, AGAP3, AGBL1, AGMAT, AGPS, AGR2, AKAP13, AKAP8L, ALK, AMOTL2, ANKRD16, ANKRD36, APBA1, APC, APLP2, ARAP2, ARB2A, ARFGAP3, ARHGAP25, ARHGAP35, ARHGEF15, ARHGEF38, ARID4B, ARIH1, ARL2, ASB18, ASCC3, ASIC5, ASPM, ASXL1, ATF3, ATP1A4, ATP6V0A4, BAZ1A, BCOR, BIRC2, BIRC6, BRAF, BSN, BTN1A1, C19orf47, C20orf204, CA4, CACNA1E, CADPS, CAMK2D, CAPN7, CARD11, CARMIL2, CATSPER2, CBLB, CC2D1B, CCAR1, CCDC150, CCDC157, CCDC170, CCDC33, CCL3, CCL5, CCNF, CCT4, CD34, CDC20B, CDH9, CDK5, CELSR1, CEP104, CEP162, CEP350, CEP95, CFAP58, CFAP61, CHD2, CHD4, CIZ1, CKAP5, CLEC5A, CLP1, CLPX, CNGB1, CNST, CNTN5, CNTNAP3B, CNTNAP4, CNTNAP5, COG1, COG4, COL17A1, COMMD2, COPG1, COPS3, CORO1C, COX19, CPA4, CPD, CPLANE1, CREBZF, CRTAC1, CRYBG2, CSHL1, CSMD3, CTAGE1, CTRC, CUL7, CYP2C8, DACH1, DAZAP2, DCDC1, DDX43, DDX50, DELE1, DENND2B, DGKG, DIPK2A, DLEC1, DLG5, DLGAP3, DNAH14, DNAH17, DNAH3, DNAH5, DNAH9, DNAJB12, DOCK2, DPEP2NB, DRC11L, DRD2, DRD4, DSCAM, DUS3L, DYSF, ECT2, EED, EEF1G, EFCAB5, EFTUD2, EHD4, EIF3A, EIF4A1, ELK3, EML3, ENPEP, ENPP6, EP400, EPHA6, EPHB6, EPS15L1, ERBB2, ESR2, ETV2, ETV6, EXT1, EXTL1, F2R, FADS1, FAM131A, FAM171A2, FAM193B, FANCA, FASTKD4, FBN1, FCGBP, FGD6, FLG, FOXA1, FOXO1, FSCN2, FSIP2, FYB2, GABRG2, GCDH, GEMIN4, GFAP, GID8, GK2, GLDC, GLMN, GNAS, GOLGA6L10, GOLGA7B, GPR55, GRID1, GRINA, GRIP2, GTSE1, HECTD1, HELT, HK1, HMCN2, HMGCS2, HOMEZ, HOXA13, HRAS, HRNR, HSD11B2, HSPA8, IFIT1, IFTAP, IGSF9, IKBIP, IKZF5, IL16, IL17RD, IL20RA, INSR, INSRR, IQUB, IRF4, ISLR2, ITGA10, ITGA6, ITGAL, ITGB7, JADE1, JARID2, JRKL, KARS1, KBTBD13, KBTBD4, KCNK15, KCNMB2, KEL, KIDINS220, KIF5C, KIFC3, KLC3, KMT2A, KMT2C, KMT2D, KRT10, KRT4, KRT77, KRTAP13-4, L2HGDH, LATS2, LBX2, LDHD, LEMD3, LGI4, LLGL1, LOC400499, LOXHD1, LPAR1, LRRC28, LRRC43, LRTM2, MACROD2, MAF1, MALRD1, MAN1A2, MAP1B, MAP7D1, MAPT, MBNL2, MCM9, MED13, MED30, MEIOSIN, MGAT5, MIER1, MISP, MKKS, MKRN2OS, MMACHC, MMS22L, MOAP1, MRFAP1, MRGPRF, MROH6, MRPL49, MTG2, MUC12, MUC16, MUC3A, MUC4, MUSK, MYH1, MYH10, MYH8, MYO5A, NAALADL2, NCKAP1L, NCOR1, NECAB3, NEK8, NET1, NFS1, NGRN, NHSL1, NKAIN3, NKTR, NOTCH1, NPIPA1, NR3C1, NR3C2, NUDCD1, NUFIP2, NUP210, NXPH2, OBSCN, OPRPN, OR14K1, OR1J4, OR1M1, OR2AJ1, OR2M5, OR2T7, OR52E8, OR5M9, OR5T3, OR6C1, OR6S1, OR8B3, OTOG, P2RY12, PAPSS2, PARP14, PARP2, PATJ, PBXIP1, PCDH15, PCDHA11, PCDHAC2, PCDHB2, PCDHGB1, PCNT, PDPR, PHACTR2, PIEZO2, PIK3C2G, PIK3CA, PIK3R1, PIKFYVE, PITPNB, PITRM1, PITX3, PKD1, PKP2, PLAG1, PLB1, PLCB1, PNPO, POTEE, PPIP5K2, PPL, PPM1H, PPP1CB, PPP1R21, PPP4R1, PPP6C, PPRC1, PRAMEF15, PRAMEF18, PRDM16, PREX2, PRKD2, PRMT2IP, PRR14L, PRRC2A, PSAPL1, PSD4, PSMA4, PSMC3IP, PTDSS2, PTGR3, PYHIN1, RAPGEF3, RASA1, RASL12, RBM20, REG4, RELCH, RFX1, RGS12, RIMBP3, RLF, RMI1, RMND5B, RNF146, RNF213, ROCK1, RP1, RPP38, RPS11, RRAS2, RSPH9, RSPRY1, RTEL1, RYR2, RYR3, SACM1L, SACS, SARAF, SAXO2, SCAF4, SCAND3, SCARA3, SCN10A, SCN11A, SCTR, SDHA, SEC14L1, SEC24B, SEC63, SEMA3E, SEMA4F, SEMA6C, SETX, SF3B1, SGSM1, SGSM2, SGTA, SH3BP5, SHANK3, SHOX2, SIPA1L2, SKOR1, SLA2, SLC25A4, SLC46A1, SLC4A2, SLC7A11, SLC9C1, SLFN13, SMARCA4, SNRNP200, SPDYE5, SPOCK3, SPTBN1, SPTBN4, SPTBN5, SRPRB, ST6GAL2, STAMBP, STARD4, SULT1A1, SUPT6H, SV2C, SYCP2L, SYNE1, TACC2, TAF12, TASOR, TASP1, TATDN2, TBC1D1, TBC1D9, TESMIN, TEX15, TEX44, TGM2, TGM5, TGM7, THEMIS, TIMELESS, TLR4, TMEM218, TMEM64, TNN, TNS3, TOP3B, TOPAZ1, TPTE, TRAF3, TRIM14, TRIM56, TRPV1, TRPV4, TTC39B, TTC7A, TTI1, TTYH2, TUBA4B, TXK, UCN2, UHMK1, UNC13B, UNC13C, UNC13D, UNC5D, UQCRC1, USP47, UST, VCF2, VSX2, WDFY4, WWP1, XYLB, YES1, ZAN, ZBTB40, ZC3H7A, ZCCHC2, ZDHHC3, ZFP42, ZFP91, ZNF133, ZNF138, ZNF365, ZNF423, ZNF462, ZNF518B, ZNF573, ZNF594, ZNF614, ZNF681, ZNF684, ZNF695, ZNF750, ZNF76, ZNF81, ZNF91, ZSWIM6

Column: 12276_2023_1140_MOESM8_ESM.xls-ST6-Supplementary_Table_6_Somatic_nonsilent_mutations_of_normal_and_BPH_samples_found_in_deep_panel_sequencing_hg19
Genes (16): ABL1, APC, AR, ARID1A, BRAF, ERBB2, FBXW7, FOXA1, HRAS, KMT2C, MDM4, MED12, PIK3CA, RET, SF3B1, ZFHX3

Column: 12276_2023_1140_MOESM9_ESM.xls-ST5-Unnamed_3
Genes (146): ABI3BP, ABL1, AKT1, ALK, ANKRD26, APC, AR, ARAF, ARID1A, ASXL1, ATM, AURKA, B2M, BRAF, BRCA1, BRCA2, BRWD3, CALR, CCND1, CCNE1, CD274, CDH1, CDK12, CDK4, CDK6, CDKN1B, CDKN2A, CEBPA, CHD1, CSF1R, CSF3R, CTNNB1, CYLD, DDR2, DDX17, DIS3, DNMT3A, EGFR, EGR1, ERBB2, ERBB3, ERBB4, ESR1, EZH2, FANCA, FAT3, FBXW7, FGFR1, FGFR2, FGFR3, FGFR4, FLT3, FOXA1, FOXP1, GNA11, GNAQ, GNAS, GRM7, HRAS, IDH1, IDH2, IKZF1, IKZF3, IRF4, JAK1, JAK2, JAK3, KDM6A, KDR, KIT, KMT2C, KRAS, LRP1B, MAP2K1, MAP2K2, MAPK1, MCL1, MDM2, MDM4, MED12, MET, MLH1, MPL, MTOR, MYC, MYCN, MYD88, MYH13, NF1, NFE2L2, NIPA2, NKX3-1, NOTCH1, NPM1, NRAS, OR5L1, PARP4, PDCD1LG2, PDGFRA, PIK3CA, PKP4, PLD1, PLEKHS1, POLE, PRDM1, PTCHD3, PTEN, PTPN11, PTPRE, PTPRT, RAC1, RAD51B, RAF1, RB1, RET, RHOA, ROS1, RPL10, RUNX1, RYR1, SCN11A, SDHD, SETBP1, SF3B1, SMAD4, SMO, SP140, SPEF2, SPOP, SRC, SRSF2, STK11, TERT, TET2, THSD7B, TP53, TRAF3, TSHR, U2AF1, USP6, VHL, WDR74, XPO1, ZFHX3, ZNF462, ZNF595
